Source: Rummagene, which extracts columns of genes from supplementary tables. Genes are given as human symbols even where the study used another organism, and not in the table's order.

Genes (6): CYP2B6, SLCO1B1, ABCC2, UGT2B7, NAT2, ABCB11
Column: gm409.nxml--Gene
Caption: Well-replicated associations have been described for SLCO1B1 with statin myopathy and for NAT**2**  Drug disposition genes and adverse drug reactionsPhase I drug metabolismCYP2B6Phase II drug metabolismNAT2UGT1AUGT2B7Drug transportersSLCO1B1ABCB11ABCC2

Paper: PMC3707028
